Gene lists read by software from the paper's tables and supplementary files (Rummagene). Names were converted to human gene symbols, whatever the organism studied; row order is not kept.

Genes (41): AFF4 BCAP29 BDNF CA12 CENPX CPD EHBP1L1 FZD7 GFPT2 GSK3B H3-7 HEXB LRBA MICAL1 MT-ATP6 MT-ATP8 MT-CO2 MT-CYB MT-ND1 MT-ND2 MT-ND3 MT-ND4 MT-ND4L MT-ND5 MT-ND6 OTULINL PAPPA PDXP PPDPF RCN3 RHOQ RIMOC1 RYBP SDCBP SEC24B SEC63 SELENOP TPI1 TPP1 TULP4 WWP1
Column: jciinsight-10-189156-s125.pdf-13-geneSymbol

Genes (47): ABHD15 ADAMTS1 ADM AHRR ANO6 AOX1 ARFGAP3 BRD2 CAMK2G CAV1 CHD3 CHKA CHML CITED2 CNN2 COL16A1 CORIN CRABP2 CYP2U1 DPYSL3 DSEL ELN ENDOD1 ETS2 F2R F2RL2 FAM219A FAS FEZ1 FOXL1 GALNT5 GARS1 GDE1 GDF5 GFPT2 GJA1 GPD1L HDGF HMGCS1 HNRNPL ICMT INSIG1 IRS1 ITPRID2 JARID2 LANCL2 LDLR
Column: jciinsight-10-189156-s125.pdf-14-geneSymbol

Genes (206): ABL1 ABL2 ACVRL1 AKT1 AKT2 APEX1 APP ARAF ASS1 AXL BANF1 BMPR1A BMX C3 CASK CBL CD3E CD7 CD8B CDH2 CEACAM1 CELA3A CHRNA7 CLU COL18A1 COL3A1 COL4A2 COL5A1 CSF1R CSK DCC DCN DOK2 DSCAM DVL2 DYRK3 EFEMP2 EFNA1 EFNA2 EFNA3 EFNA4 EFNA5 EFNB2 EGFR ELANE ELF1 ELK3 ELN EMD EOMES EPHA1 EPHA2 EPHA3 EPHA5 EPHA8 EPHB2 EPHB3 EPHB4 EPHB6 EPO EPS15 ERBB2 ERBB3 ERG ETS1 ETS2 ETV6 F3 FASLG FCN1 FER FES FGFR1 FGFR2 FGFR3 FGFR4 FGR FLNA FLT1 FLT3 FLT4 FN1 FRK FYN GHR GRAP2 GRID2 GRK5 GSK3A H1-2 HCK HLA-DRA HLA-E HMX2 HOXA1 HOXA3 HOXA5 HOXA7 HOXA9 HOXB1 HOXB3 HOXB6 HOXC4 HSPD1 IGF1R IL4R IL6 IL6R IL6ST INPPL1 INSR INSRR JAK1 JAK2 JAK3 JUN KDR KIT KLK3 KLRG2 KPNA2 KRT1 LCK LIF LIMK1 LIMK2 LPA LTK LYN MAP3K7 MAP3K8 MARK3 MATK MET MITF MME MMP7 MMP9 MUSK MYL12A NCK2 NKX2-5 NPR1 NRP1 NTRK1 PDGFRA PDGFRB PIK3R1 PIK3R2 PITX3 PKM PLAU PLK1 PLXNA3 PRKACA PRKD3 PROP1 PTPN1 PTPRB PTPRD PTPRF PTPRM RAF1 RASA1 RET ROS1 RYK SASH1 SASH3 SDC3 SELP SERPINA1 SERPINA3 SERPINF2 SH2B2 SHC1 SKIL SOCS2 SOX18 SPINK1 SRC SRPX2 STAT5A SYK TEC TFPI TGFB1 TGFB1I1 TGFBR1 TGFBR2 THBS1 TIE1 TLX2 TNC TNFRSF1A TNKS TP53 TP73 TRIO TXK USH2A VASP VEGFA VEGFB YES1 ZAP70
Column: jciinsight-10-189156-s127.xlsx-Supplementary_Table_10-Unnamed_2

Genes (202): ABI1 ACVR1 ADPGK ALK AMHR2 ANKS1A ANKS3 ANKS4B ANKS6 ARAP3 ARHGAP35 BARHL2 BFAR BGN BICC1 BMPR2 BOC BTG1 BTK CAMK2D CASP6 CD276 CD81 CDON CELSR1 CKMT2 CNKSR1 CNKSR3 CSF2RB CUX1 DDR1 DDR2 DGKD DGKH DLG3 DLX5 DOK1 DSCAML1 EFNB1 EFNB3 EHF ELAVL1 ELF2 ELF3 ELF5 ELN EMILIN1 EMILIN2 EMILIN3 EPHA10 EPHA4 EPHA6 EPHA7 EPHB1 EPHB4 ERBB4 ERN2 ESX1 ETV7 FBLN1 FBLN2 FBLN5 FBN1 FBN2 FBXO7 FCN2 FKBP10 FLI1 FNDC3B GABRE GRB10 GRB14 GRB2 GRIN1 GRK7 HESX1 HHEX HIF1A HLX HSPG2 IHH IL17RC ILK ITK JAG1 KHK LAX1 LCP2 LGALS3 LHX4 LMBR1L LMTK2 LOX LOXL1 LOXL2 LRRIQ1 LYZ MAGEH1 MANSC1 MAP3K1 MAP3K11 MAP3K20 MAP3K9 MAP4K1 MAPK7 MARK1 MAST2 MERTK MFAP1 MFAP2 MIXL1 MMP12 MRAP2 MST1R MTDH MYBPC3 NCOA4 NEK8 NEO1 NID2 NKX3-1 NKX3-2 NOTCH2NLA NOTCH3 NOTCH4 NRBP1 NRCAM NRROS NTRK3 ORAI3 P2RX2 PARD6A PCDHA12 PCDHAC2 PCDHGA5 PIK3R3 PKN1 PKN2 PKN3 PLXND1 PPFIBP1 PPFIBP2 PRKD1 PRKD2 PRRX1 PRRX2 PRTN3 PTK2 PTK2B RIPK1 ROBO1 ROBO2 ROBO4 ROCK1 ROR1 ROR2 RUNX1 SAMD1 SAMD10 SAMD11 SAMD13 SAMD15 SAMD3 SAMD4B SAMD5 SAMD7 SAMD9 SAMSN1 SCGB2A2 SCML1 SHANK3 SHH SMO SOX10 SOX17 SRMS ST8SIA4 STAB1 STIM2 STK11 STK26 STK3 STK38 STK4 STRIP1 TANK TBX2 TCTN2 TEAD4 TEK TESK1 TMEM17 TMPRSS3 TNIK TNK1 TNK2 TP63 TTN ULK3 USH1G VAV3 ZSCAN5A
Column: jciinsight-10-189156-s127.xlsx-Supplementary_Table_10-Unnamed_3

Genes (18): ARCN1 ARF4 CNIH1 COL11A1 COPG1 ELN ITGA5 ITGB1 KDELR2 LMAN1 LOX LOXL2 P4HB PXDN SEC23A TLL1 TUBA1A TUBB6
Column: jciinsight-10-189156-s130.xlsx-Figure_4-Statistical_Values_and_Analysis_for_Figure_4

Paper: PMC12890498
